Source: Rummagene, which extracts columns of genes from supplementary tables. Genes are given as human symbols even where the study used another organism, and not in the table's order.

Genes (1105): ABCC3, ABCG5, ABI3BP, ACOT13, ACRV1, ACSBG2, ACSM1, ACTA1, ACTL7A, ACTL9, ACTN3, ACTRT1, ACTRT2, ACVR1C, ADAM20, ADAM21, ADAMTS10, ADAMTSL1, ADAT1, ADAT2, ADCY9, ADGRL2, ADGRL3, ADH1C, ADH6, ADIG, ADSS1, AGO1, AGO3, AGPAT2, AGPAT3, AIF1, AKAP12, AKAP4, AKR7A3, AKTIP, ALDOB, ALKBH8, AMIGO1, AMPH, ANGPTL1, ANK3, ANKRD1, ANKRD13D, ANKRD60, ANKRD61, ANKRD9, ANKS4B, ANPEP, AOX1, AP3M2, APBA1, APOC3, AQP2, AQP5, AQP7, AREG, ARG1, ARHGAP20, ARHGAP36, ARHGEF16, ARID3C, ARL16, ARL5B, ARL9, ARMCX2, ARPP21, ARR3, ARRDC4, ARRDC5, ARSG, ASAH2, ASB12, ASB17, ASGR1, ASIC1, ASTN1, ATAD1, ATF3, ATL3, ATOH8, ATP1A4, ATP2C1, ATP4B, ATP6V0C, ATP6V1B2, ATRX, AVIL, AVL9, B3GALNT1, BAALC, BAG2, BANF2, BARHL1, BCAT1, BCL2L11, BCL2L14, BCL2L15, BCO2, BEX3, BLNK, BLOC1S3, BPI, BPIFB2, BPIFB6, BRI3BP, BTBD17, BTC, BTN3A2, C1S, C4BPB, CA13, CA6, CABS1, CACHD1, CACNA1G, CACNB4, CACNG1, CADPS2, CALN1, CAMK2B, CAPN1, CAPN2, CAPZB, CARHSP1, CARM1, CASQ1, CATSPER3, CBLC, CBR1, CBY2, CCDC12, CCDC125, CCDC149, CCDC3, CCDC54, CCDC63, CCDC70, CCDC91, CCL24, CCNYL1, CCT6B, CCT8L2, CD1E, CD200R1L, CD59, CD5L, CDH12, CDH6, CDH9, CDHR2, CDNF, CDRT4, CELA2A, CELA3B, CEP57, CERS4, CFAP100, CGREF1, CHD5, CHDH, CHIA, CHPT1, CHRNA2, CHRNA3, CHRNA4, CHRNA6, CHRNE, CHRNG, CHSY3, CIB4, CIMAP1C, CLDN19, CLDN20, CLEC4E, CLEC6A, CLEC7A, CLIC1, CLIP4, CLMN, CLPB, CLUL1, CLXN, CNTNAP4, COL11A1, COL13A1, COL21A1, COL24A1, COL26A1, COL6A2, COL9A3, COMP, CORO1B, CPEB3, CPNE3, CPNE6, CRABP2, CREM, CRIP2, CRTAC1, CRYGD, CSNK1G1, CSRNP1, CSRNP2, CST8, CSTL1, CTBP2, CTDSP2, CTF1, CTIF, CTLA4, CTNNA3, CX3CR1, CXCL11, CXCL13, CXCL14, CXCL9, CYB5D1, CYB5R2, CYB5R5, CYBB, CYLC1, CYLC2, CYP17A1, CYP1B1, CYP26A1, CYP26B1, CYP27C1, CYP2U1, CYP4B1, CYRIA, DAB2, DAPL1, DBX2, DCBLD2, DCST1, DCUN1D1, DCUN1D3, DDI1, DDR2, DEFB103B, DEFB124, DHCR24, DHDDS, DHFR, DHH, DHRS7C, DIS3, DLX4, DNAI4, DNAJA4, DNAJB4, DNAJB7, DNAJC5B, DNER, DOC2A, DOCK8, DORIP1, DPY19L2, DRC1, DRC12, DRD1, DSC2, DSC3, DSCAM, DSPP, DTHD1, DUS2, DUSP15, DUSP26, DUSP3, DYDC2, DYM, DYNC2I2, EAF1, ECE2, ECHDC3, EDA, EDEM1, EDN1, EFCAB6, EFCAB9, EFR3B, EFS, EHF, EIF2AK2, EIF4G3, EIF4H, EIF5A2, ELF1, ELF5, ELK4, ELMOD1, ELSPBP1, EML6, ENPEP, ENTPD1, EPB42, ERN1, ESRRG, EXD2, EXPH5, F13B, F2RL3, F8, FABP7, FAM24A, FAM76A, FAM81B, FAM8A1, FASLG, FASTKD1, FASTKD3, FAT2, FBP1, FBP2, FBXO39, FBXO44, FBXW2, FCGR3A, FEZ2, FGF1, FHL5, FKBPL, FLVCR2, FMN1, FMOD, FNDC8, FOLH1, FOXO4, FOXS1, FREM1, FRMD3, FRMPD3, FSCN3, FSTL4, FTMT, FYTTD1, FZD4, FZD8, GABRA2, GABRA3, GABRB3, GABRG2, GALNT14, GALNT6, GALNT8, GANC, GARIN1B, GARIN2, GATA1, GATA5, GBA3, GC, GCA, GCC1, GDF10, GFER, GGACT, GHR, GHRL, GIPC2, GJB6, GLB1L3, GLCCI1, GLT6D1, GLYATL2, GMFG, GNB3, GNG12, GNG13, GNRH1, GPD1L, GPR135, GPR137B, GPR161, GPR17, GPR18, GPR85, GPSM2, GPX5, GRAP2, GRB14, GRIK1, GRIK4, GRIP1, GRXCR1, GSC, GSG1, GSTA3, GSTA5, GSTO2, GTPBP8, GTSF1L, GUCY1A2, GUCY2F, GYPA, GYS2, GZMB, H1-8, HAMP, HARS1, HAS2, HDAC4, HEATR4, HELB, HEMGN, HERPUD1, HEY2, HGF, HHATL, HHEX, HHIPL2, HIF1AN, HIP1, HIPK1, HKDC1, HMCN1, HMGCLL1, HNMT, HOXA10, HOXA2, HOXA4, HOXA5, HOXA9, HOXB3, HOXB8, HOXC13, HOXD10, HOXD13, HOXD4, HPGDS, HSD17B7, HSD3B1, HSFY2, HSPA1L, HSPA4L, HSPB8, HTR1B, ICA1, ICAM3, IFIT3, IFNG, IGFBPL1, IGLL1, IL10RA, IL12RB2, IL18RAP, IL20RA, IL20RB, IL21, IL36RN, IL5, ILRUN, ING5, INTU, IQCE, IQCF1, IQCF2, IQCF3, IQCF5, IRGC, IRS1, IRX5, ITGAV, ITGB1BP2, ITGB3, ITGB4, ITGB6, ITPA, ITPRID1, IVL, IZUMO1, JAML, JCHAIN, JPH1, JPH3, KANK3, KAZALD1, KCNA1, KCNAB1, KCND2, KCNE1, KCNE2, KCNE5, KCNG4, KCNJ12, KCNJ13, KCNK7, KCNMB2, KCNS3, KEL, KIF19, KIF2B, KIF9, KLHL1, KLHL10, KLHL3, KLHL33, KLHL42, KLK6, KLRC1, KLRD1, KREMEN1, KRT12, KRT13, KRT27, KYNU, LAD1, LALBA, LCN6, LDHD, LEFTY2, LELP1, LEP, LGALS16, LGALS2, LGALS8, LGALSL, LGI1, LGI2, LIG3, LINGO1, LIPE, LIPF, LMNTD1, LMO3, LMX1A, LNPEP, LOXL1, LOXL3, LPP, LRCH1, LRCH2, LRIG1, LRIG3, LRR1, LRRC18, LRRC27, LRRC3, LRRC39, LRRC8B, LRRN3, LTA, LTC4S, LY86, LYZ, LYZL6, MAGEA10, MAGIX, MAL, MAL2, MAP3K8, MAP4, MAP4K3, MAP6, MAP7D1, MAPK13, MAPKAPK2, MAPRE2, MASP1, MATN1, MAU2, MB21D2, MBD3L1, MC1R, MCAT, MCUB, MED12, MED13L, MEFV, MEP1B, MEX3B, MFAP3L, MFSD11, MGAT4C, MGAT5, MIA, MICU3, MID1, MIP, MKRN2, MLANA, MLF1, MMP13, MMP19, MMP2, MNMIP1, MORN3, MPO, MPZL2, MRO, MRPL22, MRTFB, MS4A1, MS4A14, MS4A18, MS4A5, MSLN, MSMB, MSR1, MSX1, MTARC1, MTNR1A, MX1, MYB, MYH1, MYH2, MYL2, MYL4, MYO1C, MYO3A, MYOM2, NAA16, NALCN, NAPEPLD, NBEAL1, NBR1, NCF4, NEFL, NEFM, NEURL1, NFE2, NGEF, NGFR, NIPAL3, NKD2, NKIRAS1, NLGN4Y, NLRP9, NMB, NMRK2, NOS1, NOTCH1, NOVA1, NPBWR2, NPM3, NR1H4, NR1I2, NR2F1, NR5A2, NRG1, NRK, NRN1, NSUN4, NT5C1B, NTN1, OAZ3, ODF1, OGDHL, OGT, OIP5, OLIG1, ONECUT1, ONECUT2, OPCML, OR12D2, OR2AE1, OR4K17, OR4S1, OR52B2, OR52I2, OR52K1, OR5K3, OR6K2, OR6Q1, OR8G5, OSBP2, OSGIN1, OVOL2, OXCT2, OXSM, OXT, PADI2, PADI6, PAK1, PALB2, PALM2AKAP2, PANX2, PAQR5, PAQR7, PAQR9, PAX5, PAX6, PBX1, PCBD1, PCDH18, PCDH19, PCDHA4, PCDHB6, PCDHGA6, PCED1B, PCSK1N, PDCD1LG2, PDE4A, PDIK1L, PDILT, PDK1, PDLIM3, PDZD9, PDZRN3, PEPD, PERP, PFN3, PGAP6, PGLYRP3, PHACTR1, PHF6, PHOSPHO1, PHTF2, PI4KB, PIAS2, PIGN, PIK3AP1, PIK3CD, PIP, PIP4K2C, PITPNM1, PITX3, PLA2G1B, PLA2G4F, PLAAT1, PLAC1, PLAC8, PLAC8L1, PLCB1, PLCE1, PLCZ1, PLD1, PLEK, PLEKHG2, PLP1, PLS1, PLXNB3, PMCH, PMEL, PMFBP1, PNLIP, POFUT4, POPDC1, PPIL6, PPM1K, PPP2R5B, PPP6R3, PPTC7, PRDM16, PRKAR2A, PRKCD, PRL, PRM3, PROCA1, PRODH2, PROX1, PRPF8, PRR16, PRRT1, PRSS1, PRSS16, PRSS35, PRSS37, PRSS54, PRSS58, PSD3, PSMB11, PTGER1, PTGES, PUS7L, PXN, PYROXD2, QRFPR, RAB27B, RAB9B, RABIF, RAET1G, RAG1, RAG2, RAI1, RAPGEF5, RASSF6, RBM4B, RBP7, RCOR1, RDH11, RDH13, RECK, REEP6, RELN, RESP18, RETREG1, RFESD, RFK, RFT1, RGS16, RGS17, RGS20, RGS22, RHBDF1, RHOD, RHOG, RIMS1, RIPK4, RNASE1, RNASE6, RNF125, RNF128, RNF138, RNF141, RNF144A, RNF148, RNF150, RNF151, RNF207, RNF38, RNF44, ROPN1, ROR2, RPL37A, RPL3L, RPRM, RPS6KA6, RPTOR, RSPH14, RSPO1, RSPO3, RTN4RL1, RTP4, RUNDC3A, RUSC2, RYK, S100A1, S100A12, S100G, SAA4, SALL2, SALL4, SARDH, SARM1, SARNP, SATB2, SBSN, SCG2, SCG5, SCGB1C1, SCGB1D2, SCGN, SCML4, SCN2A, SCN2B, SCRN2, SCTR, SDF4, SDR16C5, SELENOV, SEMA5B, SEMA6D, SEMA7A, SERAC1, SERGEF, SERP2, SERPINB2, SERPIND1, SERPINF2, SETD6, SETDB1, SFRP1, SGCA, SGCG, SGMS1, SH3GL2, SH3RF2, SHC3, SHISA3, SHISAL2B, SIGLEC1, SIRT4, SIX1, SIX6, SKI, SLAMF9, SLC10A6, SLC10A7, SLC13A4, SLC18A1, SLC22A10, SLC22A14, SLC24A1, SLC24A4, SLC25A32, SLC25A46, SLC26A5, SLC34A2, SLC35B2, SLC35D2, SLC36A3, SLC37A2, SLC38A11, SLC38A9, SLC39A8, SLC3A1, SLC41A2, SLC44A1, SLC44A5, SLC4A1, SLC4A4, SLC5A1, SLC5A3, SLC5A5, SLC67A2, SLC6A1, SLC6A12, SLC6A6, SLC7A11, SLC7A13, SLC7A3, SLC7A4, SLFNL1, SLPI, SMAD3, SMAGP, SMCP, SMG6, SNTN, SNX19, SNX29, SNX6, SNX7, SOCS7, SOSTDC1, SPACA4, SPACA5, SPAG17, SPAG4, SPATA1, SPATA18, SPATA19, SPATA20, SPATA3, SPATA7, SPATA9, SPEM1, SPHKAP, SPIC, SPINK1, SPMAP2, SPMIP8, SPPL2C, SPTLC3, SPZ1, SRP54, SRR, SSH1, ST18, ST3GAL1, ST8SIA2, STAP1, STAP2, STARD10, STAT4, STBD1, STK40, STXBP1, SULT1A1, SULT1C4, SUN3, SUN5, SUSD2, SUSD4, SYNJ2, SYT13, SYT14, SYT5, TAFA4, TBC1D21, TBC1D30, TBCC, TBX20, TBX3, TBXAS1, TCEAL1, TCF15, TCF21, TEAD2, TEC, TECPR1, TECPR2, TEKT4, TEKTL1, TENM1, TFAM, TFAP2C, TFF2, TGM1, TIAL1, TKTL1, TMC5, TMCC2, TMCO2, TMCO5A, TMED6, TMEM116, TMEM119, TMEM198, TMEM25, TMEM79, TMEM81, TMEM89, TMOD4, TNFRSF19, TNFSF9, TNNC1, TNP2, TNR, TNS3, TNS4, TOM1L2, TP53TG5, TPM1, TPPP2, TPRG1, TRAF5, TRIB2, TRIM17, TRIM29, TRIM31, TRIM34, TSEN2, TSGA13, TSKS, TSPAN16, TSSK1B, TSSK3, TSSK6, TSTD2, TTC39B, TTC7A, TTLL2, TTLL3, TTYH1, TUBA4A, TUBA8, TULP3, TWIST1, TXNDC8, UBE2J1, UBE2R2, UBQLN3, UBXN6, UNC93A, UPK1A, UPK3B, USP44, USP49, USP50, UTP3, VARS2, VASH2, VIPR2, VPS39, VRK3, VTI1A, VTN, VWA3B, WBP2NL, WDR20, WDR38, WFDC11, WIF1, WIPF3, WNT2, WNT3, XIRP1, XKRX, XPNPEP3, YOD1, YPEL2, YPEL4, YWHAZ, ZBED3, ZC3HC1, ZC4H2, ZDHHC14, ZDHHC19, ZEB2, ZIC1, ZKSCAN2, ZMYM3, ZMYND15, ZNF114, ZNF177, ZNF333, ZNF362, ZNF382, ZNF414, ZNF474, ZNF483, ZNF648, ZNF683, ZNF684, ZNF775, ZNRF1, ZNRF4, ZP4, ZSCAN20, ZSCAN29, ZSWIM7
Column: 12864_2020_6907_MOESM9_ESM.xlsx-Differentially_expressed_1_5-GeneSymbol
Caption: differentially expressed transcripts between Zebu and crossbred bull testis are given in Additional file **9**  Additional file 9. List of differentially expressed transcripts between Zebu and crossbred bull testis (1.5-fold change)

Genes (14): ARR3, CCDC12, CTDSP2, DAPL1, DPY19L2, FASTKD1, IL12RB2, OR12D2, OR52K1, PI4KB, RDH11, RNF128, TTYH1, XKRX
Column: 12864_2020_Article_6907.nxml--Gene_symbol
Caption: crossbred and Zebu bulls, in which 1038 transcripts were upregulated (≥1.5 fold change) and 4**2**  Top 10 upregulated and downregulated transcripts in crossbred as compared to indigenous bull testesUpregulatedXKRXARR3C7H5orf46OR52K1LOC100140710OR12D2LOC783978LOC788626IL12RB2MAP 6DownregulatedC10H5orf13PI4KBCTDSP2RDH11RNF128CCDC12DAPL1DPY19L2FASTKD1TTYH1

Genes (10): FTH1, MT-CO2, MT-CO3, ODF2, PRM1, RPLP2, RPS10, RPS8, TMSB4X, TUBB4B
Column: 12864_2020_6907_MOESM1_ESM.doc-0-Gene_Symbol
Caption: differences in transcripts between crossbred and Zebu bull testis using bovine microarray chip (AMADID: 294**1**)  Additional file 1. Top 10 abundant transcripts in bovine testis

Genes (10): CCNYL1, CRISP2, DPY19L2, MSMB, PI4KB, SOX2, SPATA7, SPEM1, TNP1, TNP2
Column: 12864_2020_6907_MOESM8_ESM.doc-0-Genes
Caption: fold change in microarray and their role in spermatogenesis and sperm functions (Additional file **8**)  Additional file 8. List of genes selected for real time expression analysis

Paper: PMC7372791
